Paper: PMC5747948
Gene lists read by software from the paper's tables and supplementary files (Rummagene). Names were converted to human gene symbols, whatever the organism studied; row order is not kept.

Column: 12967_2017_1370_MOESM1_ESM.docx-0-Additional_file_1_Probe_sets_differentially_expressed_in_breast_cancer_brain_metastases_BCBM_compared_to_breast_cancer_BC_and_primary_brain_tumors_prBT_1
Caption: study to establish expression profiles of three BCBM that differentiate them from those of **1**  Additional file 1. Probe sets differentially expressed in breast cancer brain metastases (BCBM) compared to breast cancer (BC) and primary brain tumors (prBT)
Genes (266): H3C15, HPS5, GPI, UBE2S, ACP5, SKA3, SHANK2, FCN3, C6orf132, ZDHHC12, SAMD8, CDON, XYLB, FBXO16, ADD3, DDT, PAFAH1B3, GFAP, PPFIBP1, SPTBN2, DKC1, C5orf22, ARMCX2, DUSP1, S100A9, KLHDC2, PPP1R14A, NUP155, MYORG, THEM6, SIPA1L3, DYNC2H1, TTC39C, RASSF8, H2BC13, CKS1B, C1orf54, SLC10A5, KIF24, ZNF655, LRCH2, LIPA, LRP8, LBP, RFC4, NDUFC2-KCTD14, ATP8B4, FMO4, TSPO, E2F1, AUTS2, TMEM40, SERPINB1, FGG, MLLT6, ZNF516, C2CD4A, GPR26, TTLL7, SSPN, KNOP1, RASGRF1, PTPN13, CATSPERB, SACK1B, PFKP, DDR2, RPSA2, DRAM1, CHRNA5, CYBB, SPART, ERP27, STXBP1, FGD6, GCNT4, EID1, STAT5A, ACTA1, SRCIN1, KNL1, CKS2, WDR76, ZPBP2, PPIC, PCLAF, HSD17B4, RABGAP1L, JPT1, BCL3, MGST1, TLCD5, STK3, KIF15, SLX9, CETN3, DMBT1, STIM2, MICU3, ZIC1, GALNT14, CA9, TFAP2A, METTL1, TOR1AIP2, CYBRD1, RPP25, ZNF93, GSAP, INPP1, WWC2, ANLN, EXOSC4, NPNT, CEBPB, RRAGD, ANGPTL4, TRIM22, KITLG, CDR2L, DPP10, POLR3GL, NUSAP1, FAM171A2, CEP72, TRIL, CDC45, CDCP1, RAP1GAP, RAD51, APOBEC3B, STAC2, CACNB1, RDH10, TXNDC15, BNIP3, SNTB1, ZNF774, TTC21B, S100A7, RAD54L, ZNF560, TBX20, BLM, GABRQ, ESRP2, NR3C1, ABHD11, ZNF726, FBXW10, MYSM1, SLC6A16, DHRS3, ZNF354A, PDGFRL, PTCH2, CDC25A, NUMBL, CMSS1, PPP1R1B, XRCC2, CASP14, ZC4H2, CENPU, PAQR6, SLC25A19, SLC29A4, VDR, FZD7, TP53I3, FURIN, GSDMB, CT45A5, ZDHHC2, PSMD3, SIX1, WASF3, SGO1, PDPN, CLK1, SERPINF1, EIF4EBP1, GSDMC, TRIM23, TICRR, SHISA9, ORC1, RAB3D, ZNF512, C1S, FUT3, DTYMK, MRPL13, TMX4, CNGA2, CCNE2, MYCN, DNAH14, CNPY4, H4C14, PPM1K, SLC35B1, CLMP, BUB1, ZNF146, DENND11, SPRY4, LRRC8B, CKAP2L, TRIB3, RIPK2, SERTAD4, IDH2, HTR1D, HILPDA, SMARCA1, ITPR2, UBAP2L, ZNF724, GABARAPL1, PKD2, DCTD, GRHL2, CCNG1, SASS6, LY86, UCP2, PRR5L, SESTD1, HEMK2, C2orf15, DEPDC1, MAST2, H2BC1, NCAPH, LIPG, KLHL38, SPA17, TSEN54, TTYH3, NSUN7, NANOS1, PLK2, S100A7A, IGIP, DGKD, TTK, TUBA4A, NBEAL2, JAK2, ALG3, ARHGAP24, GJA1, BRIP1, CCDC6, MGAT4A, PLAAT3, RARRES2, SESN3, CEP120, LLGL2, DPF1, EPN3, PIGN, PDLIM5, GABRP
